Source: Rummagene, which extracts columns of genes from supplementary tables. Genes are given as human symbols even where the study used another organism, and not in the table's order.

Genes (1301): A1CF, ABCF1, ABT1, ACAA2, ACIN1, ACO1, ACTN1, ACTN4, ADAR, ADARB1, ADARB2, ADD1, ADK, AEN, AGO1, AGO2, AGO3, AHNAK, AKAP1, AKAP17A, AKAP8, AKAP8L, ALDH18A1, ALDH6A1, ALDOA, ALG13, ALKBH5, ALKBH8, ALYREF, ANKHD1, ANKRD17, ANP32A, ANP32B, ANXA11, ANXA2, ANXA7, APEH, APEX1, API5, APOBEC3B, APOBEC3C, APOBEC3F, APOBEC3H, APTX, AQR, ARCN1, ARF1, ARHGEF1, ARL6IP4, ASCC1, ASCC3, ASS1, ATP5F1A, ATP5F1C, ATP5MF-PTCD1, ATXN2, ATXN2L, BAG4, BCCIP, BCLAF1, BICC1, BMS1, BOLL, BRIX1, BST2, BTF3, BUD13, BUD23, BYSL, BZW1, BZW2, C11orf68, C12orf43, C14orf93, C19orf47, C1orf35, C1orf52, C4BPA, CACTIN, CALR, CANX, CAPRIN1, CARHSP1, CASC3, CAST, CAVIN1, CCAR1, CCAR2, CCDC124, CCDC137, CCDC47, CCDC59, CCDC86, CCDC9, CCDC9B, CCT3, CCT4, CCT6A, CDC40, CDC42EP4, CDC5L, CDK11B, CDK13, CDKN2A, CEBPZ, CELF1, CELF2, CELF3, CELF4, CELF5, CELF6, CFAP20, CFAP65, CGGBP1, CHCHD1, CHD2, CHD3, CHERP, CHLSN, CHTOP, CIRBP, CISD2, CKAP4, CLASRP, CLK3, CLNS1A, CLTC, CMSS1, CNBP, CNN3, CNOT1, CNOT4, COA6, COL14A1, CORO1A, CPEB1, CPEB2, CPEB3, CPEB4, CPNE3, CPSF4, CPSF4L, CPSF6, CPSF7, CRKL, CRNKL1, CS, CSDC2, CSDE1, CSNK1E, CSRP1, CSTB, CSTF1, CSTF2, CSTF2T, CSTF3, CTNNA1, CWC15, DAP3, DARS1, DAZ1, DAZ2, DAZ3, DAZ4, DAZAP1, DAZL, DBR1, DCAF13, DCD, DCN, DDX1, DDX10, DDX17, DDX18, DDX21, DDX23, DDX24, DDX27, DDX28, DDX31, DDX39A, DDX39B, DDX3X, DDX41, DDX42, DDX43, DDX46, DDX47, DDX49, DDX5, DDX50, DDX51, DDX53, DDX54, DDX55, DDX56, DDX6, DEK, DGKQ, DHX15, DHX16, DHX29, DHX30, DHX33, DHX34, DHX36, DHX38, DHX57, DHX8, DHX9, DIAPH1, DIDO1, DIMT1, DIS3, DKC1, DMGDH, DNAJC17, DNAJC2, DNAJC21, DNAJC8, DNM1, DNTTIP2, DPPA5, DROSHA, DSP, DUS3L, DUSP11, DUT, DYNC1H1, DYNC1LI1, DZIP3, EBNA1BP2, EDF1, EED, EEF1A1, EEF1G, EEF2, EFTUD2, EIF1, EIF1AX, EIF1B, EIF2AK2, EIF2D, EIF2S1, EIF2S2, EIF3A, EIF3B, EIF3C, EIF3CL, EIF3D, EIF3E, EIF3G, EIF3H, EIF3L, EIF4A1, EIF4A2, EIF4A3, EIF4B, EIF4E, EIF4E2, EIF4ENIF1, EIF4G1, EIF4G2, EIF4G3, EIF4H, EIF5, EIF5A, EIF5A2, EIF5B, ELAC2, ELAPOR1, ELAVL1, ELAVL2, ELAVL3, ELAVL4, EMG1, ENO1, ENOX1, ENOX2, ERAL1, ERH, ERI3, ESF1, ESRP1, ESRP2, ETF1, EWSR1, EXOSC1, EXOSC10, EXOSC2, EXOSC4, EXOSC6, EXOSC9, EZR, FAM120A, FAM120C, FAM133B, FAM32A, FAM50A, FARSA, FARSB, FASN, FASTKD1, FASTKD2, FASTKD3, FASTKD4, FASTKD5, FAU, FBL, FBLL1, FBRSL1, FCF1, FDPS, FIP1L1, FKBP3, FKBP4, FLNA, FLNB, FLYWCH2, FMC1-LUC7L2, FMR1, FNDC3A, FNDC3B, FRG1, FSAF1, FSCN1, FTSJ3, FUBP1, FUBP3, FUS, FXR1, FXR2, FYTTD1, G3BP1, G3BP2, GANAB, GAPDH, GAR1, GCN1, GDI2, GEMIN5, GFM1, GIGYF2, GLRX3, GNL2, GNL3, GNL3L, GOLGB1, GOT2, GPATCH4, GPATCH8, GPX4, GRB2, GRN, GRSF1, GRWD1, GSPT1, GSPT2, GTF2E2, GTF2F1, GTF3A, GTPBP1, GTPBP10, GTPBP4, H1-0, H1-10, H1-2, H1-3, H1-4, H1-5, H4C8, HADHB, HARS2, HDAC2, HDGF, HDLBP, HEATR1, HEATR6, HELZ, HELZ2, HERC5, HEXIM1, HK2, HLTF, HMCES, HMGB1, HMGB2, HMGB3, HMGN2, HMGN5, HNRNPA0, HNRNPA1, HNRNPA1L2, HNRNPA2B1, HNRNPA3, HNRNPAB, HNRNPC, HNRNPCL1, HNRNPD, HNRNPDL, HNRNPF, HNRNPH1, HNRNPH2, HNRNPH3, HNRNPK, HNRNPL, HNRNPLL, HNRNPM, HNRNPR, HNRNPU, HNRNPUL1, HNRNPUL2, HOXB6, HSD17B10, HSP90AA1, HSP90AB1, HSP90B1, HSPA1A, HSPA1B, HSPA5, HSPA8, HSPA9, HSPB1, HSPD1, HSPE1, HSPG2, HTATSF1, HUWE1, IBA57, IFI16, IFIT2, IFIT5, IGF2BP1, IGF2BP2, IGF2BP3, ILF2, ILF3, IMMT, IMP3, IMP4, IPO5, IREB2, ISG20L2, ISY1, ISY1-RAB43, JUN, KCTD12, KHDRBS1, KHDRBS2, KHDRBS3, KHSRP, KIF1C, KIN, KMT2C, KNOP1, KPNA2, KPNB1, KRI1, KRR1, KRT18, KTN1, KXD1, KYAT3, L1TD1, L3MBTL3, LARP1, LARP1B, LARP4, LARP4B, LARP6, LARP7, LAS1L, LBR, LEMD3, LGALS1, LGALS3, LIN28A, LIN28B, LLPH, LRP1, LRPPRC, LRRC47, LRRC59, LSG1, LSM1, LSM10, LSM11, LSM14A, LSM14B, LSM2, LSM3, LSM4, LSM5, LSM6, LSM7, LSM8, LTA4H, LUC7L, LUC7L2, LUC7L3, LYAR, MACF1, MAGOH, MAK16, MAP3K20, MAP4, MAPRE1, MARF1, MARK2, MATR3, MAZ, MBNL1, MBNL2, MBNL3, MCAT, MCM3AP, MCTS1, MDH2, MDN1, MECP2, MEPCE, METAP2, METTL16, MEX3A, MEX3B, MEX3C, MEX3D, MFAP1, MKI67, MKRN1, MKRN2, MKRN3, MOV10, MOV10L1, MPHOSPH10, MRM3, MRPL1, MRPL10, MRPL11, MRPL13, MRPL14, MRPL15, MRPL19, MRPL2, MRPL20, MRPL21, MRPL22, MRPL27, MRPL28, MRPL3, MRPL32, MRPL37, MRPL39, MRPL4, MRPL40, MRPL41, MRPL42, MRPL43, MRPL44, MRPL54, MRPL9, MRPS11, MRPS12, MRPS14, MRPS15, MRPS18C, MRPS23, MRPS24, MRPS26, MRPS27, MRPS28, MRPS30, MRPS31, MRPS35, MRPS5, MRPS7, MRPS9, MRTO4, MSI1, MSI2, MTCL1, MTDH, MTERF1, MTHFSD, MTIF2, MTO1, MTPAP, MTREX, MYBBP1A, MYEF2, MYH9, MYO18A, MYO5A, NAA15, NAA38, NACA2, NAF1, NAP1L1, NAP1L4, NASP, NAT10, NCBP1, NCBP2, NCBP2L, NCBP3, NCOA5, NDUFV3, NELFE, NFX1, NGDN, NGRN, NHP2, NIFK, NIP7, NKAP, NKRF, NLRP11, NMD3, NME1, NMT1, NOA1, NOC2L, NOC3L, NOC4L, NOL10, NOL11, NOL6, NOL7, NOL8, NOLC1, NOM1, NOMO1, NOMO3, NONO, NOP14, NOP16, NOP2, NOP53, NOP56, NOP58, NOP9, NOSIP, NOVA1, NOVA2, NPM1, NPM3, NQO1, NSA2, NSRP1, NSUN2, NSUN5, NSUN6, NTPCR, NUCKS1, NUCLEOLIN, NUDT16L1, NUDT21, NUFIP1, NUFIP2, NUP42, NUSAP1, NVL, NXF1, OASL, OLA1, OTUD4, P4HB, PA2G4, PABPC1, PABPC1L, PABPC1L2A, PABPC1L2B, PABPC3, PABPC4, PABPC4L, PABPC5, PABPN1, PABPN1L, PAK1IP1, PAN3, PARN, PARP1, PARP10, PARP12, PARP14, PATL1, PCBP1, PCBP2, PCBP3, PCBP4, PCDHGA9, PCSK9, PDAP1, PDCD11, PDIA3, PDIA4, PDIA6, PEBP1, PEF1, PEG10, PELP1, PES1, PFN1, PHF5A, PHF6, PIN4, PKM, PKN2, PLEC, PNISR, PNN, PNO1, PNPT1, POLDIP3, POLR1E, POLR1F, POLR1G, POLR2A, POLR2B, POLR2G, POLRMT, POP1, POP7, POU5F1, PPAN, PPAN-P2RY11, PPARGC1A, PPARGC1B, PPHLN1, PPIA, PPIB, PPIE, PPIG, PPIL4, PPP1CC, PPP1R10, PPRC1, PQBP1, PRDX1, PRKDC, PRKRA, PRMT1, PRP4K, PRPF3, PRPF31, PRPF38A, PRPF38B, PRPF40A, PRPF6, PRPF8, PRR3, PRRC2A, PRRC2C, PSIP1, PSMC1, PSMD4, PSPC1, PTBP1, PTBP2, PTBP3, PTCD1, PTCD2, PTCD3, PTPN1, PTRH1, PUF60, PUM1, PUM2, PUM3, PURA, PURB, PURG, PUS1, PUS7, PWP1, PWP2, PYM1, QKI, R3HDM1, R3HDM2, RACK1, RADX, RALY, RALYL, RAMAC, RAN, RARS2, RAVER1, RAVER2, RBBP6, RBFOX1, RBFOX2, RBFOX3, RBM10, RBM11, RBM12, RBM12B, RBM14, RBM15, RBM17, RBM18, RBM19, RBM20, RBM22, RBM23, RBM24, RBM25, RBM26, RBM27, RBM28, RBM3, RBM33, RBM34, RBM38, RBM39, RBM4, RBM41, RBM42, RBM43, RBM44, RBM45, RBM46, RBM47, RBM4B, RBM5, RBM6, RBM7, RBMS1, RBMS2, RBMS3, RBMX, RBMX2, RBMXL1, RBMXL2, RBMXL3, RBMY1A1, RBMY1B, RBMY1D, RBMY1E, RBMY1F, RBMY1J, RBPMS, RBPMS2, RC3H1, RC3H2, RCAN2, RCC2, RDX, REPIN1, REXO4, REXO5, RIDA, RIMS1, RNF113A, RNF113B, RNPC3, RNPS1, RO60, ROCK2, RP9, RPF1, RPF2, RPGR, RPL10, RPL10A, RPL11, RPL12, RPL13, RPL13A, RPL14, RPL15, RPL17, RPL17-C18orf32, RPL18A, RPL19, RPL21, RPL22, RPL22L1, RPL23, RPL23A, RPL24, RPL26, RPL27, RPL27A, RPL28, RPL29, RPL3, RPL30, RPL31, RPL32, RPL35, RPL35A, RPL36, RPL36A, RPL37A, RPL4, RPL5, RPL6, RPL7, RPL7A, RPL7L1, RPL8, RPLP0, RPN1, RPP25, RPP25L, RPP30, RPS10, RPS11, RPS12, RPS13, RPS14, RPS15, RPS15A, RPS16, RPS17, RPS18, RPS19, RPS19BP1, RPS2, RPS20, RPS21, RPS23, RPS24, RPS25, RPS26, RPS27, RPS27A, RPS27L, RPS28, RPS3, RPS3A, RPS4X, RPS5, RPS6, RPS7, RPS8, RPS9, RPSA, RPUSD2, RPUSD3, RPUSD4, RRBP1, RRP1, RRP12, RRP15, RRP1B, RRP36, RRP7A, RRP8, RRP9, RRS1, RSL1D1, RSRC2, RTCA, RTCB, RTF1, RTN4, RTRAF, S100A16, S100A4, SAFB, SAFB2, SAMD14, SAMD4A, SAMD4B, SAMSN1, SAP18, SARNP, SARS2, SART1, SART3, SBDS, SCAF11, SCAF4, SCAF8, SCG3, SDAD1, SEC23IP, SEC61A1, SEC61B, SEC63, SECISBP2, SECISBP2L, SELENOH, SERBP1, SERPINH1, SETD1A, SETD1B, SF1, SF3A1, SF3A2, SF3A3, SF3B1, SF3B2, SF3B3, SF3B4, SF3B6, SFMBT2, SFN, SFPQ, SFSWAP, SLBP, SLC16A3, SLC25A11, SLC25A5, SLC35G6, SLC3A2, SLIRP, SLTM, SLX9, SMC1A, SMG1, SMNDC1, SND1, SNIP1, SNRNP200, SNRNP35, SNRNP40, SNRNP70, SNRPA, SNRPA1, SNRPB, SNRPB2, SNRPC, SNRPD1, SNRPD2, SNRPD3, SNRPE, SNRPF, SNRPG, SNRPN, SNTB2, SNU13, SNW1, SON, SORBS2, SPATS2, SPATS2L, SPEN, SPOUT1, SPTAN1, SPTBN1, SRBD1, SREK1, SRFBP1, SRP14, SRP19, SRP54, SRP68, SRP72, SRPK1, SRPK2, SRPRA, SRRM1, SRRM2, SRRT, SRSF1, SRSF10, SRSF11, SRSF12, SRSF2, SRSF3, SRSF4, SRSF5, SRSF6, SRSF7, SRSF9, SSB, SSBP1, SSR1, SSRP1, STAU1, STAU2, STIP1, STRAP, STRBP, STXBP1, SUB1, SUCLG1, SUGP1, SUGP2, SUMO1, SUMO2, SUPT16H, SUPT5H, SUPT6H, SUPV3L1, SURF2, SURF6, SYF2, SYNCRIP, SYNE1, SYNJ1, SYNJ2, TACO1, TAGLN2, TARDBP, TASOR, TBCA, TBL2, TBL3, TCEA1, TCERG1, TCF20, TCF25, TCOF1, TCP1, TDRD10, TDRD3, TDRKH, TEFM, TENT4B, TENT5A, TEP1, TES, TEX10, TFAM, TFB1M, TFB2M, TFRC, THRAP3, THUMPD1, THUMPD2, THUMPD3, TIA1, TIAL1, TIPARP, TLR2, TMA16, TMEM63A, TMSB4X, TNPO1, TNRC6A, TNRC6B, TNRC6C, TNS1, TOE1, TOP1, TOP2A, TOP3B, TPD52L2, TPI1, TPR, TPT1, TRA2A, TRA2B, TRAP1, TRIM25, TRIM28, TRIM56, TRIM71, TRIP6, TRMT1, TRMT10A, TRMT10C, TRMT1L, TRMT2A, TRMT44, TRMT6, TRNAU1AP, TRUB2, TSFM, TSLIG3A, TSLIG3B, TSNAX, TSR1, TTC14, TUBB, TUBB2A, TUBB2B, TUBB4A, TUFM, TUT1, TUT4, TUT7, TWF2, TXN, U2AF1, U2AF1L4, U2AF2, U2SURP, UBA1, UBAP2, UBAP2L, UBC, UBE2D1, UBE2D2, UBE2D3, UBE2I, UBE2L3, UBE2N, UBE2O, UBFD1, UBTF, UCHL5, UHMK1, UNK, UPF1, UPF3B, URB1, URB2, USO1, USP10, USP36, UTP11, UTP14A, UTP14C, UTP15, UTP18, UTP20, UTP23, UTP25, UTP3, UTP4, UTP6, VCP, VIRMA, WBP11, WDR3, WDR33, WDR36, WDR43, WDR46, WDR6, WDR75, XIRP1, XPO1, XPO5, XRCC5, XRCC6, XRN1, XRN2, YARS1, YARS2, YBX1, YBX2, YBX3, YLPM1, YTHDC1, YTHDC2, YTHDF1, YTHDF2, YTHDF3, YWHAE, YWHAG, YWHAH, YWHAQ, YWHAZ, ZBTB11, ZC3H10, ZC3H11A, ZC3H12A, ZC3H12B, ZC3H12C, ZC3H12D, ZC3H13, ZC3H14, ZC3H15, ZC3H18, ZC3H3, ZC3H4, ZC3H6, ZC3H7A, ZC3H7B, ZC3H8, ZC3HAV1, ZC3HAV1L, ZCCHC17, ZCCHC24, ZCCHC7, ZCCHC8, ZCCHC9, ZCRB1, ZFC3H1, ZFP36, ZFP36L1, ZFP36L2, ZFR, ZFR2, ZGPAT, ZMAT3, ZMAT5, ZNF106, ZNF207, ZNF239, ZNF326, ZNF346, ZNF385A, ZNF579, ZNF593, ZNF598, ZNF622, ZNF638, ZNF74, ZNF768, ZNFX1, ZNHIT6, ZRANB2, ZRSR2, ZYX
Column: krnb-15-01-1391436-s005.xlsx-List-of-RBPs-ENSEMBL_Gene_ID
Caption: Supp_Tab1.xlsx

Genes (1275): A1CF, ABCF1, ABT1, ACAA2, ACIN1, ACO1, ACTN1, ACTN4, ADAR, ADARB1, ADARB2, ADD1, ADK, AEN, AGO1, AGO2, AGO3, AHNAK, AKAP1, AKAP17A, AKAP8, AKAP8L, ALDH18A1, ALDH6A1, ALDOA, ALG13, ALKBH5, ALKBH8, ALYREF, ANKHD1, ANKRD17, ANP32A, ANP32B, ANXA11, ANXA2, ANXA7, APEH, APEX1, API5, APOBEC3B, APOBEC3C, APOBEC3F, APOBEC3H, APTX, AQR, ARCN1, ARF1, ARHGEF1, ARL6IP4, ASCC1, ASCC3, ASS1, ATP5F1A, ATP5F1C, ATXN2, ATXN2L, BAG4, BCCIP, BCLAF1, BICC1, BMS1, BOLL, BRIX1, BST2, BTF3, BUD13, BUD23, BYSL, BZW1, BZW2, C11orf68, C12orf43, C14orf93, C19orf47, C1orf35, C1orf52, C4BPA, CACTIN, CALR, CANX, CAPRIN1, CARHSP1, CASC3, CAST, CAVIN1, CCAR1, CCAR2, CCDC124, CCDC137, CCDC47, CCDC59, CCDC86, CCDC9, CCDC9B, CCT3, CCT4, CCT6A, CDC40, CDC42EP4, CDC5L, CDK11B, CDK13, CDKN2A, CEBPZ, CELF1, CELF2, CELF3, CELF4, CELF5, CELF6, CFAP65, CGGBP1, CHCHD1, CHD2, CHD3, CHERP, CHLSN, CHTOP, CIRBP, CISD2, CKAP4, CLASRP, CLK3, CLNS1A, CLTC, CMSS1, CNBP, CNN3, CNOT1, CNOT4, COA6, COL14A1, CORO1A, CPEB1, CPEB2, CPEB3, CPEB4, CPNE3, CPSF4, CPSF4L, CPSF6, CPSF7, CRKL, CRNKL1, CS, CSDC2, CSDE1, CSNK1E, CSRP1, CSTB, CSTF1, CSTF2, CSTF2T, CSTF3, CTNNA1, CWC15, DAP3, DARS1, DAZ2, DAZAP1, DAZL, DBR1, DCAF13, DCD, DCN, DDX1, DDX10, DDX17, DDX18, DDX21, DDX23, DDX24, DDX27, DDX28, DDX31, DDX39A, DDX39B, DDX3X, DDX41, DDX42, DDX43, DDX46, DDX47, DDX49, DDX5, DDX50, DDX51, DDX53, DDX54, DDX55, DDX56, DDX6, DEK, DGKQ, DHX15, DHX16, DHX29, DHX30, DHX33, DHX34, DHX36, DHX38, DHX57, DHX8, DHX9, DIAPH1, DIDO1, DIMT1, DIS3, DKC1, DMGDH, DNAJC17, DNAJC2, DNAJC21, DNAJC8, DNM1, DNTTIP2, DPPA5, DROSHA, DSP, DUS3L, DUSP11, DUT, DYNC1H1, DYNC1LI1, DZIP3, EBNA1BP2, EDF1, EED, EEF1A1, EEF1G, EEF2, EFTUD2, EIF1, EIF1AX, EIF1B, EIF2AK2, EIF2D, EIF2S1, EIF2S2, EIF3A, EIF3B, EIF3C, EIF3CL, EIF3D, EIF3E, EIF3G, EIF3H, EIF3L, EIF4A1, EIF4A2, EIF4A3, EIF4B, EIF4E, EIF4E2, EIF4ENIF1, EIF4G1, EIF4G2, EIF4G3, EIF4H, EIF5, EIF5A, EIF5A2, EIF5B, ELAC2, ELAPOR1, ELAVL1, ELAVL2, ELAVL3, ELAVL4, EMG1, ENO1, ENOX1, ENOX2, ERAL1, ERH, ERI3, ESF1, ESRP1, ESRP2, ETF1, EWSR1, EXOSC1, EXOSC10, EXOSC2, EXOSC4, EXOSC6, EXOSC9, EZR, FAM120A, FAM120C, FAM133B, FAM32A, FAM50A, FARSA, FARSB, FASN, FASTKD1, FASTKD2, FASTKD3, FASTKD4, FASTKD5, FAU, FBL, FBRSL1, FCF1, FDPS, FIP1L1, FKBP3, FKBP4, FLNA, FLNB, FLYWCH2, FMC1-LUC7L2, FMR1, FNDC3A, FNDC3B, FRG1, FSAF1, FSCN1, FTSJ3, FUBP1, FUBP3, FUS, FXR1, FXR2, FYTTD1, G3BP1, G3BP2, GANAB, GAPDH, GAR1, GCN1, GDI2, GEMIN5, GFM1, GIGYF2, GLRX3, GNL2, GNL3, GNL3L, GOLGB1, GOT2, GPATCH4, GPATCH8, GPX4, GRB2, GRN, GRSF1, GRWD1, GSPT1, GSPT2, GTF2E2, GTF2F1, GTF3A, GTPBP1, GTPBP10, GTPBP4, H1-0, H1-10, H1-2, H1-3, H1-4, H1-5, H4C8, HADHB, HARS2, HDAC2, HDGF, HDLBP, HEATR1, HEATR6, HELZ, HELZ2, HERC5, HEXIM1, HK2, HLTF, HMCES, HMGB1, HMGB2, HMGB3, HMGN2, HMGN5, HNRNPA0, HNRNPA1, HNRNPA1L2, HNRNPA2B1, HNRNPA3, HNRNPAB, HNRNPC, HNRNPCL1, HNRNPD, HNRNPDL, HNRNPF, HNRNPH1, HNRNPH2, HNRNPH3, HNRNPK, HNRNPL, HNRNPLL, HNRNPM, HNRNPR, HNRNPU, HNRNPUL1, HNRNPUL2, HOXB6, HSD17B10, HSP90AA1, HSP90AB1, HSP90B1, HSPA1A, HSPA1B, HSPA5, HSPA8, HSPA9, HSPB1, HSPD1, HSPE1, HSPG2, HTATSF1, HUWE1, IBA57, IFI16, IFIT2, IFIT5, IGF2BP1, IGF2BP2, IGF2BP3, ILF2, ILF3, IMMT, IMP3, IMP4, IPO5, IREB2, ISG20L2, ISY1, JUN, KCTD12, KHDRBS1, KHDRBS2, KHDRBS3, KHSRP, KIF1C, KIN, KMT2C, KNOP1, KPNA2, KPNB1, KRI1, KRR1, KRT18, KTN1, KXD1, KYAT3, L1TD1, L3MBTL3, LARP1, LARP1B, LARP4, LARP4B, LARP6, LARP7, LAS1L, LBR, LEMD3, LGALS1, LGALS3, LIN28A, LIN28B, LLPH, LRP1, LRPPRC, LRRC47, LRRC59, LSG1, LSM1, LSM10, LSM11, LSM14A, LSM14B, LSM2, LSM3, LSM4, LSM5, LSM6, LSM7, LTA4H, LUC7L, LUC7L3, LYAR, MACF1, MAGOH, MAK16, MAP4, MAPRE1, MARF1, MARK2, MATR3, MAZ, MBNL1, MBNL2, MBNL3, MCAT, MCM3AP, MCTS1, MDH2, MDN1, MECP2, MEPCE, METAP2, METTL16, MEX3A, MEX3B, MEX3C, MEX3D, MFAP1, MKI67, MKRN1, MKRN2, MKRN3, MOV10, MOV10L1, MPHOSPH10, MRM3, MRPL1, MRPL10, MRPL11, MRPL13, MRPL14, MRPL15, MRPL19, MRPL2, MRPL20, MRPL21, MRPL22, MRPL27, MRPL28, MRPL3, MRPL32, MRPL37, MRPL39, MRPL4, MRPL40, MRPL41, MRPL42, MRPL43, MRPL44, MRPL54, MRPL9, MRPS11, MRPS12, MRPS14, MRPS15, MRPS18C, MRPS23, MRPS24, MRPS26, MRPS27, MRPS28, MRPS30, MRPS31, MRPS35, MRPS5, MRPS7, MRPS9, MRTO4, MSI1, MSI2, MTDH, MTHFSD, MTIF2, MTO1, MTPAP, MTREX, MYBBP1A, MYEF2, MYH9, MYO18A, MYO5A, NAA15, NACA2, NAF1, NAP1L1, NAP1L4, NASP, NAT10, NCBP1, NCBP2, NCBP2L, NCBP3, NCOA5, NDUFV3, NELFE, NFX1, NGDN, NGRN, NHP2, NIP7, NKAP, NKRF, NLRP11, NMD3, NME1, NMT1, NOA1, NOC2L, NOC3L, NOC4L, NOL10, NOL11, NOL6, NOL7, NOL8, NOLC1, NOM1, NOMO1, NOMO3, NONO, NOP14, NOP16, NOP2, NOP53, NOP56, NOP58, NOP9, NOSIP, NOVA1, NOVA2, NPM1, NPM3, NQO1, NSA2, NSRP1, NSUN2, NSUN5, NSUN6, NTPCR, NUCKS1, NUCLEOLIN, NUDT16L1, NUDT21, NUFIP1, NUFIP2, NUP42, NUSAP1, NVL, NXF1, OASL, OLA1, OTUD4, P4HB, PA2G4, PABPC1, PABPC1L, PABPC3, PABPC4, PABPC4L, PABPC5, PABPN1, PABPN1L, PAK1IP1, PAN3, PARN, PARP1, PARP10, PARP12, PARP14, PATL1, PCBP1, PCBP2, PCBP3, PCBP4, PCSK9, PDAP1, PDCD11, PDIA3, PDIA4, PDIA6, PEBP1, PEF1, PEG10, PELP1, PES1, PFN1, PHF5A, PHF6, PIN4, PKM, PKN2, PLEC, PNISR, PNN, PNO1, PNPT1, POLDIP3, POLR1E, POLR1F, POLR1G, POLR2A, POLR2B, POLR2G, POLRMT, POP1, POP7, POU5F1, PPAN, PPARGC1A, PPARGC1B, PPHLN1, PPIA, PPIB, PPIE, PPIG, PPIL4, PPP1CC, PPP1R10, PPRC1, PQBP1, PRDX1, PRKDC, PRKRA, PRMT1, PRP4K, PRPF3, PRPF31, PRPF38A, PRPF38B, PRPF40A, PRPF6, PRPF8, PRR3, PRRC2A, PRRC2C, PSIP1, PSMC1, PSMD4, PSPC1, PTBP1, PTBP2, PTBP3, PTCD1, PTCD2, PTCD3, PTPN1, PTRH1, PUF60, PUM1, PUM2, PUM3, PURA, PURB, PURG, PUS1, PUS7, PWP1, PWP2, PYM1, QKI, R3HDM1, R3HDM2, RACK1, RADX, RALY, RALYL, RAMAC, RAN, RARS2, RAVER1, RAVER2, RBBP6, RBFOX1, RBFOX2, RBFOX3, RBM10, RBM11, RBM12, RBM12B, RBM14, RBM15, RBM17, RBM18, RBM19, RBM20, RBM22, RBM23, RBM24, RBM25, RBM26, RBM27, RBM28, RBM3, RBM33, RBM34, RBM38, RBM39, RBM4, RBM41, RBM42, RBM43, RBM44, RBM45, RBM46, RBM47, RBM4B, RBM5, RBM6, RBM7, RBMS1, RBMS2, RBMS3, RBMX, RBMX2, RBMXL1, RBMXL2, RBMXL3, RBMY1A1, RBMY1B, RBPMS, RBPMS2, RC3H1, RC3H2, RCAN2, RCC2, RDX, REPIN1, REXO4, RIDA, RIMS1, RNF113A, RNF113B, RNPC3, RNPS1, RO60, ROCK2, RP9, RPF1, RPF2, RPGR, RPL10, RPL10A, RPL11, RPL12, RPL13, RPL13A, RPL14, RPL15, RPL17, RPL18A, RPL19, RPL21, RPL22, RPL22L1, RPL23, RPL23A, RPL24, RPL26, RPL27, RPL27A, RPL28, RPL29, RPL3, RPL30, RPL31, RPL32, RPL35, RPL35A, RPL36, RPL36A, RPL37A, RPL4, RPL5, RPL6, RPL7, RPL7A, RPL7L1, RPL8, RPLP0, RPN1, RPP25, RPP25L, RPP30, RPS10, RPS11, RPS12, RPS13, RPS14, RPS15, RPS15A, RPS16, RPS18, RPS19, RPS19BP1, RPS2, RPS20, RPS21, RPS23, RPS24, RPS25, RPS26, RPS27, RPS27A, RPS27L, RPS28, RPS3, RPS3A, RPS4X, RPS5, RPS6, RPS7, RPS8, RPS9, RPSA, RPUSD2, RPUSD3, RPUSD4, RRBP1, RRP1, RRP12, RRP15, RRP1B, RRP36, RRP7A, RRP8, RRP9, RRS1, RSL1D1, RSRC2, RTCA, RTCB, RTF1, RTN4, RTRAF, S100A16, S100A4, SAFB, SAFB2, SAMD14, SAMD4A, SAMD4B, SAMSN1, SAP18, SARNP, SARS2, SART1, SART3, SBDS, SCAF11, SCAF4, SCAF8, SCG3, SDAD1, SEC23IP, SEC61A1, SEC61B, SEC63, SECISBP2, SECISBP2L, SELENOH, SERBP1, SERPINH1, SETD1A, SETD1B, SF1, SF3A1, SF3A2, SF3A3, SF3B1, SF3B2, SF3B3, SF3B4, SFMBT2, SFN, SFPQ, SFSWAP, SLBP, SLC16A3, SLC25A11, SLC25A5, SLC35G6, SLC3A2, SLIRP, SLTM, SLX9, SMC1A, SMG1, SMNDC1, SND1, SNIP1, SNRNP200, SNRNP35, SNRNP40, SNRNP70, SNRPA, SNRPA1, SNRPB, SNRPB2, SNRPC, SNRPD1, SNRPD2, SNRPD3, SNRPE, SNRPF, SNRPG, SNRPN, SNTB2, SNU13, SNW1, SON, SORBS2, SPATS2, SPATS2L, SPEN, SPOUT1, SPTAN1, SPTBN1, SRBD1, SREK1, SRFBP1, SRP14, SRP19, SRP54, SRP68, SRP72, SRPK1, SRPK2, SRPRA, SRRM1, SRRM2, SRRT, SRSF1, SRSF10, SRSF11, SRSF12, SRSF2, SRSF3, SRSF4, SRSF5, SRSF6, SRSF7, SRSF9, SSB, SSBP1, SSR1, SSRP1, STAU1, STAU2, STIP1, STRAP, STRBP, STXBP1, SUB1, SUCLG1, SUGP1, SUGP2, SUMO1, SUMO2, SUPT16H, SUPT5H, SUPT6H, SUPV3L1, SURF2, SURF6, SYF2, SYNCRIP, SYNE1, SYNJ1, SYNJ2, TACO1, TAGLN2, TARDBP, TASOR, TBCA, TBL2, TBL3, TCEA1, TCERG1, TCF20, TCF25, TCOF1, TCP1, TDRD10, TDRD3, TDRKH, TEFM, TENT4B, TENT5A, TEP1, TES, TEX10, TFAM, TFB1M, TFB2M, TFRC, THRAP3, THUMPD1, THUMPD2, THUMPD3, TIA1, TIAL1, TIPARP, TLR2, TMA16, TMEM63A, TMSB4X, TNPO1, TNRC6A, TNRC6B, TNRC6C, TNS1, TOE1, TOP1, TOP2A, TOP3B, TPD52L2, TPI1, TPR, TPT1, TRA2A, TRA2B, TRAP1, TRIM25, TRIM28, TRIM56, TRIM71, TRIP6, TRMT1, TRMT10A, TRMT10C, TRMT1L, TRMT2A, TRMT44, TRMT6, TRNAU1AP, TRUB2, TSFM, TSLIG3A, TSLIG3B, TSNAX, TSR1, TTC14, TUBB, TUBB2A, TUBB2B, TUBB4A, TUFM, TUT1, TUT4, TUT7, TWF2, TXN, U2AF1, U2AF1L4, U2AF2, U2SURP, UBA1, UBAP2, UBAP2L, UBC, UBE2D1, UBE2D2, UBE2D3, UBE2I, UBE2L3, UBE2N, UBE2O, UBFD1, UBTF, UCHL5, UHMK1, UNK, UPF1, UPF3B, URB1, URB2, USO1, USP10, USP36, UTP11, UTP14A, UTP14C, UTP15, UTP18, UTP20, UTP23, UTP25, UTP3, UTP4, UTP6, VCP, VIRMA, WBP11, WDR3, WDR33, WDR36, WDR43, WDR46, WDR6, WDR75, XIRP1, XPO1, XPO5, XRCC5, XRCC6, XRN1, XRN2, YARS1, YARS2, YBX1, YBX2, YBX3, YLPM1, YTHDC1, YTHDC2, YTHDF1, YTHDF2, YTHDF3, YWHAE, YWHAG, YWHAH, YWHAQ, YWHAZ, ZBTB11, ZC3H10, ZC3H11A, ZC3H12A, ZC3H12B, ZC3H12C, ZC3H12D, ZC3H13, ZC3H14, ZC3H15, ZC3H18, ZC3H3, ZC3H4, ZC3H6, ZC3H7A, ZC3H7B, ZC3H8, ZC3HAV1, ZC3HAV1L, ZCCHC17, ZCCHC24, ZCCHC7, ZCCHC8, ZCCHC9, ZCRB1, ZFC3H1, ZFP36, ZFP36L1, ZFP36L2, ZFR, ZFR2, ZGPAT, ZMAT3, ZMAT5, ZNF106, ZNF207, ZNF239, ZNF326, ZNF346, ZNF385A, ZNF579, ZNF593, ZNF598, ZNF622, ZNF638, ZNF74, ZNF768, ZNFX1, ZNHIT6, ZRANB2, ZRSR2, ZYX
Column: krnb-15-01-1391436-s005.xlsx-Mutation-Frequency-of-RBP-ENSID
Caption: Supp_Tab1.xlsx

Genes (1297): A1CF, AATF, ABCF1, ABT1, ACAA2, ACIN1, ACO1, ACTN1, ACTN4, ADAR, ADARB1, ADARB2, ADD1, ADK, AEN, AGO1, AGO2, AGO3, AHNAK, AKAP1, AKAP17A, AKAP8, AKAP8L, ALDH18A1, ALDH6A1, ALDOA, ALG13, ALKBH5, ALKBH8, ALYREF, ANKHD1, ANKRD17, ANP32A, ANP32B, ANXA11, ANXA2, ANXA7, APEH, APEX1, API5, APOBEC3B, APOBEC3C, APOBEC3F, APOBEC3H, APTX, AQR, ARCN1, ARF1, ARHGEF1, ARL6IP4, ASCC1, ASCC3, ASS1, ATP5F1A, ATP5F1C, ATXN2, ATXN2L, BAG4, BCCIP, BCLAF1, BICC1, BMS1, BOLL, BOP1, BRIX1, BST2, BTF3, BUD13, BUD23, BYSL, BZW1, BZW2, C11orf68, C12orf43, C14orf93, C19orf47, C1orf35, C1orf52, C2orf15, C4BPA, CACTIN, CALR, CANX, CAPRIN1, CARHSP1, CASC3, CAST, CAVIN1, CCAR1, CCAR2, CCDC124, CCDC137, CCDC47, CCDC59, CCDC86, CCDC9, CCDC9B, CCT3, CCT4, CCT6A, CDC40, CDC42EP4, CDC5L, CDK11B, CDK13, CDKN2A, CEBPZ, CELF1, CELF2, CELF3, CELF4, CELF5, CELF6, CFAP65, CGGBP1, CHCHD1, CHD2, CHD3, CHERP, CHLSN, CHTOP, CIRBP, CISD2, CKAP4, CLASRP, CLK3, CLNS1A, CLTC, CMSS1, CNBP, CNN3, CNOT1, CNOT4, COA6, COL14A1, CORO1A, CPEB1, CPEB2, CPEB3, CPEB4, CPNE3, CPSF4, CPSF4L, CPSF6, CPSF7, CRKL, CRNKL1, CS, CSDC2, CSDE1, CSNK1E, CSRP1, CSTB, CSTF1, CSTF2, CSTF2T, CSTF3, CTNNA1, CWC15, DAP3, DARS1, DAZ2, DAZAP1, DAZL, DBR1, DCAF13, DCD, DCN, DDX1, DDX10, DDX17, DDX18, DDX21, DDX23, DDX24, DDX27, DDX28, DDX31, DDX39A, DDX39B, DDX3X, DDX41, DDX42, DDX43, DDX46, DDX47, DDX49, DDX5, DDX50, DDX51, DDX52, DDX53, DDX54, DDX55, DDX56, DDX6, DEK, DGKQ, DHX15, DHX16, DHX29, DHX30, DHX33, DHX34, DHX36, DHX38, DHX57, DHX8, DHX9, DIAPH1, DIDO1, DIMT1, DIS3, DKC1, DMGDH, DNAJC17, DNAJC2, DNAJC21, DNAJC8, DNM1, DNTTIP2, DPPA5, DROSHA, DSP, DUS3L, DUSP11, DUSP14, DUT, DYNC1H1, DYNC1LI1, DZIP3, EBNA1BP2, EDF1, EED, EEF1A1, EEF1G, EEF2, EFTUD2, EIF1, EIF1AX, EIF1B, EIF2AK2, EIF2D, EIF2S1, EIF2S2, EIF3A, EIF3B, EIF3C, EIF3CL, EIF3D, EIF3E, EIF3G, EIF3H, EIF3L, EIF4A1, EIF4A2, EIF4A3, EIF4B, EIF4E, EIF4E2, EIF4ENIF1, EIF4G1, EIF4G2, EIF4G3, EIF4H, EIF5, EIF5A, EIF5A2, EIF5B, ELAC2, ELAPOR1, ELAVL1, ELAVL2, ELAVL3, ELAVL4, EMG1, ENO1, ENOX1, ENOX2, EPPK1, ERAL1, ERH, ERI3, ESF1, ESRP1, ESRP2, ETF1, EWSR1, EXOSC1, EXOSC10, EXOSC2, EXOSC4, EXOSC6, EXOSC9, EZR, FAM120A, FAM120C, FAM133B, FAM32A, FAM50A, FARSA, FARSB, FASN, FASTKD1, FASTKD2, FASTKD3, FASTKD4, FASTKD5, FAU, FBL, FBRSL1, FCF1, FDPS, FIP1L1, FKBP3, FKBP4, FLNA, FLNB, FLYWCH2, FMR1, FNDC3A, FNDC3B, FRG1, FSAF1, FSCN1, FTSJ3, FUBP1, FUBP3, FUS, FXR1, FXR2, FYTTD1, G3BP1, G3BP2, GANAB, GAPDH, GAR1, GCN1, GDI2, GEMIN5, GFM1, GIGYF2, GLRX3, GNL2, GNL3, GNL3L, GOLGB1, GOT2, GPATCH4, GPATCH8, GPX4, GRB2, GRN, GRSF1, GRWD1, GSPT1, GSPT2, GTF2E2, GTF2F1, GTF3A, GTPBP1, GTPBP10, GTPBP4, H1-0, H1-10, H1-2, H1-3, H1-4, H1-5, H4C8, HADHB, HARS2, HDAC2, HDGF, HDLBP, HEATR1, HEATR6, HELZ, HELZ2, HERC5, HEXIM1, HK2, HLTF, HMCES, HMGB1, HMGB2, HMGB3, HMGN2, HMGN5, HNRNPA0, HNRNPA1, HNRNPA1L2, HNRNPA2B1, HNRNPA3, HNRNPAB, HNRNPC, HNRNPCL1, HNRNPD, HNRNPDL, HNRNPF, HNRNPH1, HNRNPH2, HNRNPH3, HNRNPK, HNRNPL, HNRNPLL, HNRNPM, HNRNPR, HNRNPU, HNRNPUL1, HNRNPUL2, HOXB6, HSD17B10, HSP90AA1, HSP90AB1, HSP90B1, HSPA1A, HSPA1B, HSPA5, HSPA8, HSPA9, HSPB1, HSPD1, HSPE1, HSPG2, HTATSF1, HUWE1, IBA57, IFI16, IFIT2, IFIT5, IGF2BP1, IGF2BP2, IGF2BP3, ILF2, ILF3, IMMT, IMP3, IMP4, IPO5, IREB2, ISG20L2, ISY1, JUN, KCTD12, KHDRBS1, KHDRBS2, KHDRBS3, KHSRP, KIF1C, KIN, KMT2C, KNOP1, KPNA2, KPNB1, KRI1, KRR1, KRT18, KTN1, KXD1, KYAT3, L1TD1, L3MBTL3, LARP1, LARP1B, LARP4, LARP4B, LARP6, LARP7, LAS1L, LBR, LEMD3, LENG9, LGALS1, LGALS3, LIN28A, LIN28B, LLPH, LRP1, LRPPRC, LRRC47, LRRC59, LSG1, LSM1, LSM10, LSM11, LSM14A, LSM14B, LSM2, LSM3, LSM4, LSM5, LSM6, LSM7, LTA4H, LUC7L, LUC7L2, LUC7L3, LYAR, MACF1, MAGOH, MAK16, MAP4, MAPRE1, MARF1, MARK2, MATR3, MAZ, MBNL1, MBNL2, MBNL3, MCAT, MCM3AP, MCTS1, MDH2, MDN1, MECP2, MEPCE, METAP2, METTL16, MEX3A, MEX3B, MEX3C, MEX3D, MFAP1, MKI67, MKRN1, MKRN2, MKRN3, MOV10, MOV10L1, MPHOSPH10, MRM1, MRM3, MRPL1, MRPL10, MRPL11, MRPL13, MRPL14, MRPL15, MRPL19, MRPL2, MRPL20, MRPL21, MRPL22, MRPL27, MRPL28, MRPL3, MRPL32, MRPL37, MRPL39, MRPL4, MRPL40, MRPL41, MRPL42, MRPL43, MRPL44, MRPL45, MRPL54, MRPL9, MRPS11, MRPS12, MRPS14, MRPS15, MRPS18C, MRPS21, MRPS23, MRPS24, MRPS26, MRPS27, MRPS28, MRPS30, MRPS31, MRPS35, MRPS5, MRPS7, MRPS9, MRTO4, MSI1, MSI2, MTDH, MTHFSD, MTIF2, MTO1, MTPAP, MTREX, MYBBP1A, MYEF2, MYH9, MYO18A, MYO5A, NAA15, NACA2, NAF1, NAP1L1, NAP1L4, NASP, NAT10, NBPF10, NCBP1, NCBP2, NCBP2L, NCBP3, NCOA5, NDUFV3, NELFE, NFX1, NGDN, NGRN, NHP2, NIP7, NKAP, NKRF, NLRP11, NMD3, NME1, NMT1, NOA1, NOC2L, NOC3L, NOC4L, NOL10, NOL11, NOL12, NOL6, NOL7, NOL8, NOLC1, NOM1, NOMO1, NOMO2, NOMO3, NONO, NOP14, NOP16, NOP2, NOP53, NOP56, NOP58, NOP9, NOSIP, NOVA1, NOVA2, NPM1, NPM3, NQO1, NSA2, NSRP1, NSUN2, NSUN5, NSUN6, NTPCR, NUCKS1, NUCLEOLIN, NUDT16L1, NUDT21, NUFIP1, NUFIP2, NUP42, NUSAP1, NVL, NXF1, OASL, OLA1, OTUD4, P4HB, PA2G4, PABPC1, PABPC1L, PABPC3, PABPC4, PABPC4L, PABPC5, PABPN1, PABPN1L, PAK1IP1, PAN3, PARN, PARP1, PARP10, PARP12, PARP14, PATL1, PCBP1, PCBP2, PCBP3, PCBP4, PCDH20, PCSK9, PDAP1, PDCD11, PDIA3, PDIA4, PDIA6, PEBP1, PEF1, PEG10, PELP1, PES1, PFN1, PHF5A, PHF6, PIN4, PKM, PKN2, PLEC, PNISR, PNN, PNO1, PNPT1, POLDIP3, POLR1E, POLR1F, POLR1G, POLR2A, POLR2B, POLR2G, POLRMT, POP1, POP7, POU5F1, PPAN, PPARGC1A, PPARGC1B, PPHLN1, PPIA, PPIB, PPIE, PPIG, PPIL4, PPP1CC, PPP1R10, PPRC1, PQBP1, PRDX1, PRKDC, PRKRA, PRMT1, PRP4K, PRPF3, PRPF31, PRPF38A, PRPF38B, PRPF40A, PRPF6, PRPF8, PRR3, PRRC2A, PRRC2B, PRRC2C, PSIP1, PSMC1, PSMD4, PSPC1, PTBP1, PTBP2, PTBP3, PTCD1, PTCD2, PTCD3, PTPN1, PTRH1, PUF60, PUM1, PUM2, PUM3, PURA, PURB, PURG, PUS1, PUS7, PWP1, PWP2, PYM1, QKI, R3HDM1, R3HDM2, RACK1, RADX, RALY, RALYL, RAMAC, RAN, RARS2, RAVER1, RAVER2, RBBP6, RBFOX1, RBFOX2, RBFOX3, RBM10, RBM11, RBM12, RBM12B, RBM14, RBM15, RBM15B, RBM17, RBM18, RBM19, RBM20, RBM22, RBM23, RBM24, RBM25, RBM26, RBM27, RBM28, RBM3, RBM33, RBM34, RBM38, RBM39, RBM4, RBM41, RBM42, RBM43, RBM44, RBM45, RBM46, RBM47, RBM4B, RBM5, RBM6, RBM7, RBM8A, RBMS1, RBMS2, RBMS3, RBMX, RBMX2, RBMXL1, RBMXL2, RBMXL3, RBMY1A1, RBMY1B, RBPMS, RBPMS2, RC3H1, RC3H2, RCAN2, RCC1L, RCC2, RDM1, RDX, REPIN1, REXO4, RIDA, RIMS1, RNF113A, RNF113B, RNPC3, RNPS1, RO60, ROCK2, RP9, RPF1, RPF2, RPGR, RPL10, RPL10A, RPL11, RPL12, RPL13, RPL13A, RPL14, RPL15, RPL17, RPL18A, RPL19, RPL21, RPL22, RPL22L1, RPL23, RPL23A, RPL24, RPL26, RPL27, RPL27A, RPL28, RPL29, RPL3, RPL30, RPL31, RPL32, RPL35, RPL35A, RPL36, RPL36A, RPL37A, RPL4, RPL5, RPL6, RPL7, RPL7A, RPL7L1, RPL8, RPLP0, RPN1, RPP25, RPP25L, RPP30, RPS10, RPS11, RPS12, RPS13, RPS14, RPS15, RPS15A, RPS16, RPS18, RPS19, RPS19BP1, RPS2, RPS20, RPS21, RPS23, RPS24, RPS25, RPS26, RPS27, RPS27A, RPS27L, RPS28, RPS3, RPS3A, RPS4X, RPS5, RPS6, RPS7, RPS8, RPS9, RPSA, RPUSD2, RPUSD3, RPUSD4, RRBP1, RRP1, RRP12, RRP15, RRP1B, RRP36, RRP7A, RRP8, RRP9, RRS1, RSL1D1, RSRC2, RTCA, RTCB, RTF1, RTN4, RTRAF, S100A16, S100A4, SAFB, SAFB2, SAMD14, SAMD4A, SAMD4B, SAMSN1, SAP18, SARNP, SARS2, SART1, SART3, SBDS, SCAF11, SCAF4, SCAF8, SCG3, SDAD1, SEC23IP, SEC61A1, SEC61B, SEC63, SECISBP2, SECISBP2L, SELENOH, SERBP1, SERPINH1, SETD1A, SETD1B, SF1, SF3A1, SF3A2, SF3A3, SF3B1, SF3B2, SF3B3, SF3B4, SFMBT2, SFN, SFPQ, SFSWAP, SLBP, SLC16A3, SLC25A11, SLC25A5, SLC35G6, SLC3A2, SLIRP, SLTM, SLX9, SMC1A, SMG1, SMNDC1, SND1, SNIP1, SNRNP200, SNRNP35, SNRNP40, SNRNP70, SNRPA, SNRPA1, SNRPB, SNRPB2, SNRPC, SNRPD1, SNRPD2, SNRPD3, SNRPE, SNRPF, SNRPG, SNRPN, SNTB2, SNU13, SNW1, SON, SORBS2, SPATS2, SPATS2L, SPEN, SPOUT1, SPTAN1, SPTBN1, SRBD1, SREK1, SRFBP1, SRP14, SRP19, SRP54, SRP68, SRP72, SRPK1, SRPK2, SRPRA, SRRM1, SRRM2, SRRT, SRSF1, SRSF10, SRSF11, SRSF12, SRSF2, SRSF3, SRSF4, SRSF5, SRSF6, SRSF7, SRSF8, SRSF9, SSB, SSBP1, SSR1, SSRP1, STAU1, STAU2, STIP1, STRAP, STRBP, STXBP1, SUB1, SUCLG1, SUGP1, SUGP2, SUMO1, SUMO2, SUPT16H, SUPT5H, SUPT6H, SUPV3L1, SURF2, SURF6, SYF2, SYNCRIP, SYNE1, SYNJ1, SYNJ2, TACO1, TAF15, TAGLN2, TARDBP, TASOR, TBCA, TBL2, TBL3, TCEA1, TCERG1, TCF20, TCF25, TCOF1, TCP1, TDRD10, TDRD3, TDRKH, TEFM, TENT4B, TENT5A, TEP1, TES, TEX10, TFAM, TFB1M, TFB2M, TFRC, THRAP3, THUMPD1, THUMPD2, THUMPD3, TIA1, TIAL1, TIPARP, TLR2, TMA16, TMEM63A, TMSB4X, TNPO1, TNRC6A, TNRC6B, TNRC6C, TNS1, TOE1, TOP1, TOP2A, TOP3B, TPD52L2, TPI1, TPR, TPT1, TRA2A, TRA2B, TRAP1, TRIM25, TRIM28, TRIM56, TRIM71, TRIP6, TRMT1, TRMT10A, TRMT10C, TRMT1L, TRMT2A, TRMT44, TRMT6, TRNAU1AP, TRUB2, TSFM, TSLIG3A, TSLIG3B, TSNAX, TSR1, TTC14, TUBB, TUBB2A, TUBB2B, TUBB4A, TUFM, TUT1, TUT4, TUT7, TWF2, TXN, U2AF1, U2AF1L4, U2AF2, U2SURP, UBA1, UBAP2, UBAP2L, UBC, UBE2D1, UBE2D2, UBE2D3, UBE2I, UBE2L3, UBE2N, UBE2O, UBFD1, UBTF, UCHL5, UHMK1, UNK, UPF1, UPF3B, URB1, URB2, USO1, USP10, USP36, UTP11, UTP14A, UTP14C, UTP15, UTP18, UTP20, UTP23, UTP25, UTP3, UTP4, UTP6, VCP, VIRMA, WBP11, WDR3, WDR33, WDR36, WDR43, WDR46, WDR6, WDR75, XIRP1, XPO1, XPO5, XRCC5, XRCC6, XRN1, XRN2, YARS1, YARS2, YBX1, YBX2, YBX3, YLPM1, YTHDC1, YTHDC2, YTHDF1, YTHDF2, YTHDF3, YWHAE, YWHAG, YWHAH, YWHAQ, YWHAZ, ZBTB11, ZC3H10, ZC3H11A, ZC3H12A, ZC3H12B, ZC3H12C, ZC3H12D, ZC3H13, ZC3H14, ZC3H15, ZC3H18, ZC3H3, ZC3H4, ZC3H6, ZC3H7A, ZC3H7B, ZC3H8, ZC3HAV1, ZC3HAV1L, ZCCHC17, ZCCHC24, ZCCHC3, ZCCHC7, ZCCHC8, ZCCHC9, ZCRB1, ZFC3H1, ZFP36, ZFP36L1, ZFP36L2, ZFR, ZFR2, ZGPAT, ZMAT3, ZMAT5, ZNF106, ZNF207, ZNF239, ZNF326, ZNF346, ZNF385A, ZNF579, ZNF593, ZNF598, ZNF622, ZNF638, ZNF74, ZNF768, ZNFX1, ZNHIT6, ZRANB2, ZRSR2, ZYX
Column: krnb-15-01-1391436-s005.xlsx-Mutation-Frequency-of-RBP-Gene
Caption: Supp_Tab1.xlsx

Paper: PMC5786023 (part 4 of 4)
